Paper: PMC8159107
Gene lists read by software from the paper's tables and supplementary files (Rummagene). Names were converted to human gene symbols, whatever the organism studied; row order is not kept.

Column: cells-10-01252.nxml--Protein
Genes (10): FCGR1A, FGFR2, FGFR3, INSR, FGFR1, KDR, FLT4, EGFR, FLT1, FGFR4
